Gene lists read by software from the paper's tables and supplementary files (Rummagene). Names were converted to human gene symbols, whatever the organism studied; row order is not kept.

Genes (16): RARS1, NOLC1, RANBP2, IARS1, NAT10, PARP1, ABCF2, TOP2B, DARS1, PRKDC, ADAR, LARS1, TOP2A, MARS1, KARS1, QARS1
Column: pnas.2303642121.sapp.pdf-9-Protein

Paper: PMC11287164
